Paper: PMC9376625 (part 1 of 2)
Source: Rummagene, which extracts columns of genes from supplementary tables. Genes are given as human symbols even where the study used another organism, and not in the table's order.

Column: Table_4.xlsx-1-765_Common_Genes_that_are_differentially_expressed_and_alternatively_spliced_in_ATL-2
Caption: in ATL-2 (Figure 5A, left panel) and Jurkat-HBZ cells (Figure 5A, right panel), respectively (**Supplementary Data 4-1,2**)  Common Genes that are differentially expressed and alternatively spliced in ATL-2 (1) and in Jurkat-HBZ cells (2). (3) Common alternative splicing genes between ATL-2 and Jurkat-HBZ cells. (4) Cancer genes that are splicing targets shared between ATL-2 and Jurkat-HBZ expressing cells  Click here for additional data file
Genes (750): MON1A, NPRL3, PI4KB, PAXIP1, NDE1, ETV4, FAM3A, ZNF248, DOK1, DCAF17, NFE2L1, SMG6, MLST8, COQ5, LIN54, DIS3, PDPR, TUBGCP6, GANC, NKTR, WARS1, TBC1D19, AAAS, MTA1, PDLIM7, MYEF2, CASP6, CHAMP1, POLI, POC1B, METTL23, PARP2, TBC1D23, FAN1, RIPK1, FIGNL1, ABCG1, MBTD1, CPSF7, INVS, CHD8, AKT1S1, DNAAF2, GIPC1, RALB, VMA22, ATP6V1G2, EXOC1, KLHL7, NCOR1, FAM135A, FMNL3, CLIP4, PPP3CB, MICAL1, TPRA1, RAB11FIP3, CREB3L4, RAD21, ZEB1, EPSTI1, GIGYF2, NEURL4, TXNDC9, VMP1, ASL, PTK2B, DIAPH1, DOLPP1, STX2, ZNF75A, TRIO, ZNF107, RBIS, MRPL2, CEP135, TRAPPC13, COA1, MIS12, PCYT2, PHPT1, RNH1, WDR62, SRPK2, POMT2, SCYL3, SLC2A6, PPIP5K2, MPHOSPH8, ANXA6, CHST12, HDDC2, NUFIP1, IKZF1, NVL, VASH2, TBC1D25, MSH2, FDXACB1, CASP8, MINK1, NEDD1, ZC3HAV1L, RLIG1, ENTR1, BRD2, DNASE1, TNIP1, MAZ, ADCY3, ZFYVE16, BACC1, FHIP1B, GIT1, EBPL, MORC4, ALDH16A1, MSH5, NEK1, SENP7, EPB41L2, DGKZ, EPG5, CCHCR1, MYOM2, TAPT1, SEMA4D, SMARCA2, UBE2W, PRKACB, WDR46, LETMD1, MRE11, TRAPPC5, SGPL1, PARPBP, PLAGL1, BOD1L1, SLC35D4, RELCH, ZNF837, SPATA2, GOLGA4, ATP9B, USPL1, CSNK1E, FAM50A, INTS13, PCNX1, NT5C3B, TFPT, C6orf136, CAMTA2, MYO5A, PRELID3A, STARD4, CAMSAP2, FERMT2, RREB1, N4BP2, CRELD1, NSUN6, CEP44, ANAPC10, UNK, MINDY3, LRIF1, IQCE, ATAT1, ULK3, SSBP2, STING1, UHRF2, DOP1A, RALGAPA1, ZNF202, RHOT1, SLCO4A1, ZNF106, ERCC8, MCM3AP, INTS3, DCLRE1C, CEP78, DENND4C, BRF1, JARID2, KATNB1, YIPF2, IKBKE, NF1, SIL1, FAM53B, TAS2R14, PCMTD1, ASTE1, RFFL, CHUK, ARFGAP3, CCND3, MED23, PGM3, PARP12, ATP1B3, BTN2A1, CPNE7, ENOPH1, DYNC2H1, COPS7A, ZMYND8, GLCE, SOCS4, ST3GAL4, DYNC2I1, NDUFB5, USP40, KRIT1, TXNDC11, DENND5A, FOXP1, ACACA, SEC63, SKA3, POFUT3, DECR1, MBIP, SCMH1, RAP1B, FBXW7, EIF2AK4, DHRS4L2, TRIT1, ZDHHC3, NADK, RGS19, CRACR2A, NT5C, CEP85L, MTAP, SINHCAF, HAUS2, NCOA2, PKM, NDUFAF1, DOCK10, ACTR3, DNAJC2, TIA1, CEP250, CARHSP1, PATZ1, ZNF749, RNFT1, GPSM2, KLHDC3, PUM1, EIF4A2, ACAD8, NXN, ZNF227, DGKA, APLP2, TRMT10B, MAPK12, ZBTB24, SBF1, GDPD5, IPO7, UGGT1, DENND5B, PMM2, MAD1L1, ZDHHC16, NUMA1, BCAS4, TMX3, SLC29A1, G2E3, PIGN, USP47, TYW3, ANKRD16, FBXL19, RHOBTB2, KLC4, PRORP, CD47, PABPC1L, ATF1, ASNS, FECH, ITGA1, ZNF273, QSOX2, MSTO1, MTMR1, NUMB, HERC3, DSE, TMEM260, HNRNPH1, LTA, HDLBP, TENT2, DGCR6, TRRAP, ZMYM6, APOO, PSPH, GOLGA3, RPAIN, ZNF839, ACSL1, MTRES1, GEMIN6, CDCA2, EHMT2, GMNN, RPL7L1, SPECC1L, MPZL1, SHLD2, PMS2, KANSL1, HERPUD2, TOR1AIP1, ZGRF1, C5orf22, TFDP2, RAPGEF2, DPY19L3, CEP192, PCBP2, ZNF567, COX11, ZNF276, ANKRD28, DCAF1, DPP8, ZFYVE27, TMEM62, RIOX2, PLAG1, SP140, USP3, KRAS, AGO4, CENPC, ERMP1, NFS1, CCNJ, CIBAR1, TNIK, ZNF17, BCS1L, CASP10, ERO1B, DENND4B, USP8, TUT4, CHRNB1, MAPK13, MCOLN2, MTHFD2L, ENOSF1, EXOC4, CADM1, CEP164, SPAG1, ZFYVE19, DIAPH2, KIF3A, KBTBD8, IP6K2, ZNF184, ATP5PF, CDK10, NAPG, EPB41, FNTB, HDAC4, ARHGAP21, CKB, SP2, TANC1, NAAA, SMG7, DTNB, SCLT1, SETD4, MADD, TAOK3, PAQR3, CPSF6, RGPD8, PIBF1, ALCAM, BACE2, USP24, TTF1, PRPF39, ELP1, RBPJ, AFTPH, TMTC3, THAP5, ZNF792, UBE2Q2, NFYA, SHPRH, PLOD3, DNAJB14, ZNF23, SEC22C, ACOT9, PPP2R2D, AARSD1, TAF1A, TPD52L2, PEX1, AKAP11, ZC3H14, CCDC66, RAB3GAP1, CNDP2, ZNF286A, NUDCD3, THUMPD2, ACAP3, ABCD4, UPF3A, NAA16, RAD54B, ILK, CLASRP, PHF21B, RSU1, EZH2, NMRAL1, GSE1, SESTD1, BCLAF3, NUBP1, PPP3CC, TARS3, INF2, FBH1, DCAF11, CREB1, CALU, RFX5, POMT1, TMEM268, VRK3, PHTF2, CDK5RAP3, NMRK1, BPTF, RBM33, HAGH, SPG11, OSBPL9, PPIL3, ST3GAL3, CEP57, MTMR10, EEF1AKMT1, SLC41A1, BTN3A3, UBA6, ITGAV, KIAA0825, PCYT1A, PTGR2, MARK2, VPS53, KAT6A, GPR180, RANBP3, CSNK1G1, ALKBH4, MATCAP2, ARHGAP5, CDRT4, DPP3, PLGRKT, NUP54, LRCH4, SLC25A43, KLHL2, DGLUCY, SP4, NSG1, NEO1, SYNE3, RBBP8, DGCR6L, RAD17, RXRB, BARD1, IL4R, EMSY, PTPMT1, MIGA2, NAB1, CFLAR, DENND3, MSH4, FBXO38, SUSD6, LEF1, SUPT20H, NEMP2, PBRM1, ESCO1, FBXL3, EXOSC9, SLC35F5, MDM4, AP3S1, ING5, SSH1, STK16, ZDHHC20, PIGB, DDHD1, CLIP3, F11R, AMPD2, FHOD1, KANSL3, PTBP3, IFNGR2, YTHDC2, NFE2L2, NT5C2, PIGL, HP1BP3, NOP2, RGL2, COQ2, RBCK1, HNRNPH3, SACM1L, TBC1D4, DUS3L, GNPDA2, CIC, GLMN, MMS22L, CTC1, TVP23B, BORA, NANS, IL4I1, SDF4, MLLT10, DDB2, RETSAT, CFAP298, RNF138, CDC16, ERP29, PCSK7, ZNF266, ANKRD26, NOP14, LGALS8, DNMT3A, ZNF678, STAT3, CNBP, DXO, RASSF1, PTP4A2, MALT1, CEP104, MTIF3, PGAP1, GNAS, IL3RA, FANCB, AGAP3, ARHGEF9, SLC38A12, NAXD, ELK1, PREPL, ICA1, SYS1, FAM111A, CNPY3, ZNF559, OARD1, PLA2G12A, CNOT6, CXorf65, C6orf89, VPS13A, NCK2, MGAT1, POFUT4, PABPC4, MAPKBP1, KIF13A, LTV1, MISO1, HERC1, ADGRL1, NBEAL2, TXNL4A, TCF3, ERBIN, AGA, RFESD, PIKFYVE, NCOR2, TMCO6, CAMTA1, ABCC1, DSCC1, RTTN, ZNF232, KBTBD2, RAD1, UBAP2, CSTF1, MPV17, RUSC1, KATNAL1, CENATAC, BBS9, ISY1, TARBP1, PAPOLA, CIDEB, WDR27, CLYBL, SLC12A4, TM2D1, AKNA, RMDN3, MPPE1, TASP1, PKD2, GALE, STAG3, RAB40C, AKAP9, TBC1D22B, CCDC88A, RNF166, ZDHHC2, GK, ARRB2, SLC25A26, DMXL2, MAP4, LRRCC1, TRIM66, CCDC57, PIGG, BIRC3, FOXRED2, NXPE3, PHKA2, OSGEP, SAYSD1, PATL1, EDEM2, GGCX, EPB41L5, PHF20L1, TARS2, AP3D1, FIRRM, CUZD1, ERCC6L2, GKAP1, DHODH, USP45, TMX2, ACBD5, LTBP4, EMC2, PABIR2, HIPK1, ABCA7, DUSP22, NTPCR, CELF1, RBMX, RESF1, SNX25, PPOX, XPC, RABGAP1L, IMMP1L, GORAB, HPS4, FIP1L1, SRP9, FNTA, DCP2, SNRNP48, RHPN1, BRD1, MAN2A2, ZFP41, ZMYM1, NOL12, XIAP, IL2RG, ZNF45, ZNF714, HMGN1, KMT5B, SP3, AASDH, GNB1L, CSDE1, STRADA, PHF14, SPTAN1, XRCC3, LYST, CEP43, SYNRG, AMBRA1, URB1, CHCHD5, PEX5, SNX14, PCED1A, NBPF10, NPHP3, ST7, GOLM2, MICB, SAT1, KMT2E, GNA11, SQSTM1, TMEM135, PLEC, CROT, MYCBP2, MTHFS, LRRC40, DUS4L

Column: Table_4.xlsx-2-764_Common_Genes_that_are_differentially_expressed_and_alternatively_spliced_in_HBZ_expressing_Jurkat_clones
Genes (740): ZNF75D, POLI, RPS6KA1, RPS6KA5, MCAT, ITPA, BTAF1, C8orf58, RSU1, WARS1, DHX34, PCBP4, KDM4B, EME1, PPP6R2, RFFL, NR2C2AP, ZNF75A, ZNF45, ZDHHC23, POLE, FDPS, JOSD2, CLCN6, PLK3, UBXN8, CTNNBIP1, PCNX2, KLC4, FAM13A, GANC, OFD1, UVSSA, WASHC5, ANKRD13B, KLHL3, IDI1, FYN, CACNB3, GPC2, TAF4B, UGGT1, PPP4R3A, DDHD1, TIA1, FGFR1OP2, HSD17B7, MMP25, ZDHHC16, STRIP2, TNS4, TRPT1, TOE1, CEP290, FADS2, SENP1, CCNT1, ZNF774, MVP, STX16, FLOT1, POC1B, SELENOI, SCAMP3, BCORL1, TTC31, NUP214, NKTR, SLC36A4, PPP1R21, CD3D, SFXN5, SLC26A6, ELOC, TRIM73, CD72, TEP1, EIF4A2, SLC25A29, CARS2, PCNX3, PDLIM2, ZNF821, ROBO3, FAHD2B, CELF2, ANO9, GLT8D1, ATP6V1E2, TRAPPC6A, EIF4G2, HYKK, BAZ2B, HM13, DENND3, RNF24, MAST1, ZNF558, PSD4, PINX1, YTHDF2, NAGLU, TMEM134, LIMK2, MMAB, ZNF786, SLC29A1, DDIAS, ZNF37A, KMT5C, RDH13, CCNL1, PAM, MAN2A2, NLRX1, PKIA, NOL8, NMNAT3, ERCC2, FAAP100, ZNF79, ALS2, PUSL1, GTF3C2, CERS4, PHC3, ZNF584, PIGV, KLHL8, PPP1R35, RPP30, HSF4, AIRIM, SUGT1, SLC35A2, NUP98, RASGRP1, PLCB2, ZNF714, MAP4, NR1H3, ITGB4, LAS1L, ATP6V1H, BRPF3, SENP7, PKD1, UCHL5, RPP38, VAMP4, PHYKPL, FIRRM, SCRN2, PRR13, TTF1, CMTM8, PREPL, BEND4, ARFIP1, PPP4R1, RPL7L1, ACOT8, ZNF638, SDR39U1, NFKB2, PRRT4, TRERF1, HNRNPK, ATG4D, ING3, ABHD6, SPATS2, DPP3, TMEM126B, SLC39A6, RIN3, SLC4A7, SLC29A2, CCDC159, RBPJ, ECHDC2, HMGXB3, PDSS1, OARD1, HEMK1, EPB41L5, DPH5, ZMAT5, CUL7, MAP3K8, TRAF3IP3, BTN2A1, KYAT1, LENG8, CCDC136, NOP2, FAM227B, ZNF708, FNIP1, MYORG, ZNF689, KRABD5, ADAM33, CYTH4, NOD1, UBAP2L, ARSA, RFXANK, C12orf43, AGER, COMTD1, RAD52, DENND6B, RBSN, MNMIP1, PEA15, MRPL55, CRELD1, PRDM8, SYNCRIP, CTH, AFAP1L2, TM6SF1, CMC1, BAG6, SEMA4F, HYAL3, SYTL1, FHIP2B, HSPH1, AKR1E2, GPCPD1, RCC1, LEF1, ALG10, MRRF, WIPI1, ATXN2L, MBD1, ZBTB24, CTNS, PIF1, OSGEP, MACROD1, RWDD3, CTBS, SLC8B1, HIVEP2, HACE1, TCAIM, DUSP12, RNF41, LAIR1, CACNA1H, PLA2G6, PNISR, ACACA, RNF34, NARF, OGA, MGAT1, CCDC186, CAPN7, CCDC18, MED12L, NOP14, ZNF566, RBBP8, ZFTA, FOXRED2, SEC61A2, LY9, FMNL2, KLHL24, SLC4A2, DLG4, PARL, NT5M, GINS3, UFD1, HNRNPU, NEU3, DYNC2H1, PCNT, CENPN, FDXACB1, PPP6R3, RPUSD1, CDPF1, PGAP1, APTX, ABCA7, ADAM10, KIF23, PYROXD2, RC3H2, HRAS, PIGQ, CHTF18, BCLAF1, MST1, NPAS1, ARHGAP10, ZNF852, NMT2, PIKFYVE, CDK2AP1, TTC39C, ZNF326, CHD2, MLH1, ZER1, LPCAT4, C2CD5, DDX19B, ZNF512, UQCC6, TRAPPC2L, CTDP1, SFPQ, TRA2B, LARP4, TCOF1, LGALS8, DNASE1, TLE4, NCK2, SAP30BP, PYCR1, HDAC11, ZNF410, ZNF280D, ENGASE, TRIM35, RFX8, TCAF1, PAPOLG, VTI1A, DPP9, ZC3H4, LZTFL1, TJAP1, HPS4, CAPS, STARD4, ELAC1, INSIG2, SEMA6C, SIDT1, ERMP1, FBF1, SCAPER, PFKFB3, ABCC5, SLC25A14, RBL1, SPEG, SS18, NEMP1, CLK2, ITPRID2, FAM193B, PRR3, PEX1, VLDLR, KTN1, C8orf76, PRMT1, TMEM94, CLIP3, CCDC66, METTL4, TEX30, GALNT6, AP5S1, WIZ, PPP2R3C, PIK3IP1, TSTD1, ITGB7, ATAD3B, PARD3, PPHLN1, GSDMB, WHR1, LETMD1, SDAD1, KIF18A, GSE1, NREP, ATG16L2, ZCCHC8, TNIP1, FAHD2A, CCDC78, SLC33A2, CAMK2D, MKNK2, LTBP4, HSPBP1, NPHP4, ZMYM3, LY96, RUSC1, LHPP, RPL35A, INPP5B, P4HA1, LYRM1, GLMN, QTRT2, AMN1, OXNAD1, RMI1, FAM13B, MPPE1, WASHC2C, MCRS1, YDJC, RDM1, EPHB6, NAPB, BMPR2, ABCG2, MRPL43, PPM1M, ZNF436, TTI2, DNMT1, AIG1, TRAF3, ARVCF, STK36, SPOUT1, GRAMD1C, NBEAL2, DEPDC5, TBC1D1, PRR5L, SLC9A7, CIART, NDUFAF7, CCDC24, DNHD1, OCIAD2, C3orf18, CENPL, NGLY1, ANKRD9, HELLS, ATOSA, ZNF846, DDX31, TFAM, BICDL1, TNIK, SMIM7, PRICKLE4, HYOU1, GAB3, SDCCAG8, MTF2, NADSYN1, CCNL2, TNFRSF1A, HEXD, FNTA, LAT2, TTC17, GABPB1, GTF2IRD1, PDCD4, RBM33, LYRM2, RCSD1, DFFB, ITGA6, ZNF611, SEC16A, ISOC2, RELL2, CD4, APH1B, CREM, CCNJ, TUBD1, CNTRL, SMARCB1, SGSM3, MALT1, ELMOD3, SRSF6, CD27, NTMT1, SLC39A13, KRABD4, RBM39, MTHFD1, WDR62, CARD8, STAMBPL1, TPRA1, CDC45, PIP5K1C, SRSF2, MSTO1, RAB11FIP5, BUD31, RCBTB2, MRPL48, GALE, HNRNPD, APOBEC3G, ACTMAP, MYO15B, ALOX12B, AKAP8L, BRD1, P3H1, ICA1L, AKAP9, NKG7, SEMA4B, WDR45, MAPT, ULK3, KIAA0319L, XPO4, MELTF, RBM6, QTGAL, CHD3, MCM9, CDK18, DRAM2, U2AF1, SLC12A4, TRPM2, NHLRC3, NBPF3, DOCK9, ENOPH1, ACSL1, DHRS4L2, PGGHG, FANCC, LUC7L, PARP12, NINL, C1orf122, MDM2, ABCD4, FRMD8, PUS1, DDX17, TPM2, LTBP3, SMCO4, ENO3, PCOLCE, SFMBT2, PPARA, JAK3, UBE3D, GART, URB2, PUS10, LYSMD4, FAM133B, TRIM26, MSH5, OGDHL, IARS1, FCGRT, EZH1, NCOA5, MISO1, ENOX2, SIGIRR, LPGAT1, CSPP1, NOL9, SLC52A2, MINDY2, IGFLR1, MINDY3, FBLN2, DGKQ, RTTN, UEVLD, STAT3, MYLK2, NEK3, TOLLIP, ZNF462, DENND4C, SLC27A1, NADK2, OTUD7B, ATP2C1, DHX58, SPNS3, BTN3A3, SLC35D4, GOLM2, SREBF2, SPHK2, PTAR1, GGT7, RPS24, CEP170, OSBPL7, DOK2, ALKBH2, IFT122, MUC1, SAT2, TCEA2, MICAL1, DCUN1D5, GEMIN5, PIDD1, CTSC, SEC31B, KMT2E, TUBG2, PLEKHM1, VGLL4, EML2, ZNF598, NDUFAF6, MRPS18C, SLC27A3, OBSCN, TTC24, SNAPC4, MAPK14, SLC35B1, ZBTB21, DALRD3, PPIP5K1, MAP4K3, D2HGDH, P2RX4, TACC1, WSB1, CES3, NIPA2, ARID1A, CCDC116, FYRD1, MDN1, TOGARAM1, FAM241B, NDUFAF5, UBE2J2, DIAPH1, IFI6, POLB, HDAC7, CYB561D2, PUF60, TMC8, IKBIP, LDAF1, SCAI, CD6, FEZ2, LRRC37A, RNASEL, CD44, ABHD3, PSME3, ARHGEF12, RFESD, STAT2, WDFY3, RHPN1, RBIS, ZXDC, CD46, NHERF2, IQGAP3, ITGAL, FOXP4, RAD1, APLP2, SRSF1, SLC35E2B, PPARGC1B, ANAPC16, MEGF8, EXOSC8, GOLGA1, SYNGAP1, PCMTD1, ILF3, PBX4, MCTP2, DYNC2I1, ZGRF1, TATDN2, PLAC8, SLC7A11, CDKN2AIP, L3MBTL1, DHDH, ADGRA2, SIRT7, SLC66A3, RAB4B, RBCK1, VAV3, CLASP1, ZNF324B, ZNF275, TRAPPC9, FBXO41, SFXN4, SLC43A3, FGFR1, LCORL, C11orf68, GTF3C3, EIF4E3, TRMT1, RHOBTB2, HOMER3, RPGR, PSTK, GOSR2, ANKRD42, MTHFR, BCL11B, ST3GAL5, SLC25A36, EXOSC3, RAD54L, DDX39A, PHF21A

Column: Table_4.xlsx-3-exon_skipping
Genes (234): STX16, KLHDC4, SFXN4, GABPA, HMGN1, RREB1, RFESD, FOXRED2, CKB, RBM41, DOK1, DONSON, PIGB, RBM6, PSTK, ATAT1, CDCA3, FIP1L1, NUMB, MTMR1, MPHOSPH9, MDM4, ZNF107, FASTKD1, TARBP1, GOLM2, ATP9B, GALE, DIAPH1, MYO5A, FMNL3, TNRC6A, RSU1, LEF1, GANC, POLQ, PRMT1, EEF1AKMT1, NCOA5, SUCO, PUM2, VPS13A, DNAJB4, PEX5, BTN3A2, LUC7L, NEK1, IMMP1L, ZDHHC16, TANGO2, PPARA, EIF4A2, SLC2A6, DSN1, RAD1, BIRC6, GUF1, RBIS, PTS, UPF3A, MAZ, DENND3, DNASE1, ZNF638, ASXL1, SMG6, NCK2, GPBP1, TMEM175, CRAMP1, ZEB1, MBD1, GGCX, SLC41A1, SLC9A8, MINDY3, FBF1, SCMH1, CFAP68, HDDC2, STARD4, AGA, DPP3, DLG1, MYCBP2, NBEAL2, NOL8, TAS2R14, CCNT1, DYRK4, DOCK10, MIB2, SECISBP2L, CCDC57, ZBTB21, ASB1, WNK1, TRAPPC13, GTF3C5, IKZF1, CCNYL1, ZNF324B, NCOR1, MALT1, SEC31B, FSD1L, BORA, TBC1D25, GOLGA4, BARD1, FRYL, UGGT1, ATXN2L, SAFB2, PPIP5K2, PLEKHM2, LGALS8, TUT4, NCOA2, ZNF248, FNIP1, KDM6A, TNIP1, APLP2, SUGP2, ZGRF1, RFFL, SINHCAF, ZNF273, BAG6, LETMD1, R3HDM2, SEC31A, CCNJ, ABCA7, MDC1, GLMN, PKD2, CTC1, DIS3, SPNS1, PIGN, CPSF6, DOP1A, ZMYM1, ANKMY1, MEGF8, PARP12, DBF4B, STAT6, NR2C2AP, KMT2E, PHF14, CUL7, BPTF, OSBPL9, BTN2A1, CRYZL1, THAP3, RGS19, PTPMT1, ZNF410, TRIM35, PHPT1, CDC25B, KNTC1, SLC25A26, ECT2, TPRA1, FAAP20, PIKFYVE, ACAD10, CRELD1, PPP4R1, ZNF800, TRPT1, EML2, TSLIG1, DDHD1, FNTA, CEP135, PIGQ, ZNF384, AKAP9, SCYL3, PCNX2, PEX1, ENOSF1, IFT46, DENND4C, PRPF3, TPCN2, TSTD1, TARS3, PI4KB, CMC1, PATZ1, MBTD1, NVL, CEP164, CHD3, TMUB2, CAPN7, GEMIN6, CNPY3, ANKS6, SLC66A3, TNIK, CHTF8, OFD1, DMAC2, PATL1, UBP1, MAPT, TOR2A, USP21, NKTR, EXOC1, BOD1L1, SNX14, SIRT2, ACACA, SLC35B3, GIPC1, TOGARAM1, TMCO6, PGAP1, ADARB1, ZNF207, SEC24B, INTS3, MON2, MYO9B, SEMA4D

Column: Table_4.xlsx-3-donor
Genes (59): KLC4, AKTIP, THUMPD3, PPIL3, PRMT1, GNA11, TTF1, NSD3, IARS1, EOLA1, ZNF79, DUS4L, CLIP3, QSOX2, TTI2, ZNF184, ANKRD12, P3H1, COQ8B, FBXL19, CEP170, HP1BP3, COA1, SCAPER, AAK1, RTTN, BCS1L, MZF1, HDAC10, CPSF7, PCYT1A, RSPRY1, CUL7, PIGG, MSH5, MADD, GABPB1, PCNT, FHOD1, MAPK12, TENT2, SCYL3, IKBKE, WIPI2, CEP250, HELLS, ALG10, STAMBP, WDR62, CCDC66, GAPVD1, CNBP, C5orf22, IRF3, ZNF280D, KRIT1, OSGEP, NT5M, NUP98

Column: Table_4.xlsx-3-acceptor
Genes (24): FAM111A, MPHOSPH9, PBRM1, RBM33, FDXACB1, GGT7, SUPT20H, STAT3, IRF3, FIRRM, B4GALT3, ATP6V1G2, CD27, PCGF3, ANAPC5, DPY19L3, MAN2A2, CUL7, NOP14, ELP1, NAT9, LRBA, MAP4, TECPR2

Column: Table_4.xlsx-3-multiple_skipping
Genes (86): AFMID, RBPJ, PPARD, ZC3H14, CAPN15, RAD17, MTA1, SGPL1, HDAC10, OGA, ASNS, CSDE1, MGAT1, RAD51D, NUMA1, KDM4B, EXOSC9, PIBF1, SPECC1L, EXOC7, UBE3A, ODF2, SLC35G1, ERMP1, KYAT3, BRD9, METTL8, ZNF559, LTBP4, DCUN1D4, MYOM2, OBSCN, METTL6, BCL2L11, CTSC, RPAIN, LSM14B, DNMT3A, CD47, CRELD1, PARPBP, VGLL4, GATD1, SLC12A4, PCMTD1, DPH7, PDPR, WARS1, RAP2C, SDCCAG8, LETMD1, RAB40C, MPPE1, DGKZ, SQSTM1, DLG1, ADORA2A, MFF, ZCCHC8, PFKFB3, COA8, PLSCR1, BCLAF3, NFS1, ZMYM5, ITGB3BP, UNK, CSNK1D, SAP30BP, TBC1D1, MVK, EML2, DENND3, DHRS4L2, NF1, MLLT10, YTHDC2, PRORP, STAT2, BRF1, POC1B, SIRAL2, PHF3, MAPK12, PIGG, AASDH

Column: Table_1.xlsx-1-Unnamed_2
Caption: HBZ protein partners were identified in the nucleus of ATL-2 leukemic cells, (Figure 2A, **Supplementary Data 1-1**)  (1) List of HBZ potential protein partners. (2) Over-represented top 10 signaling pathways in 249 putative HBZ interactors. (3) Top 10 enriched pathways for cluster 2 proteins. (4) Top 10 enriched pathways for cluster 3 proteins  Click here for additional data file
Genes (249): FIP1L1, PPIL1, RPS3, PUF60, CPSF3, HP1BP3, CD55, TUBB, STRBP, ISY1, XAB2, HSP90AA1, HNRNPAB, DDX3X, SNW1, U2SURP, TARDBP, NKTR, ZNF326, PRP4K, CPM, SF3B2, HNRNPR, DDX41, SNRPD1, HSPA4, LGALS1, RAD23B, RBBP6, ERH, PABPC1, ZFR, HNRNPK, LUC7L3, RFTN1, RBMX, RPS15A, SRRM1, BUD31, SRSF2, PRDX1, AQR, TUBA1B, SMU1, HNRNPA2B1, VIM, HNRNPU, NCBP2, RBM22, SYNCRIP, RNPS1, EFTUD2, PPP1R9B, HNRNPH1, PRPF19, TRA2A, DHX30, NCBP1, DBN1, ZC3H13, RPS2, SRSF6, HNRNPD, CSRP1, JUND, RBM8A, MYO5A, GNL3, JUNB, CHERP, ZC3H18, SNRPB, LIMA1, HNRNPH3, SRSF1, VIRMA, YWHAE, CRNKL1, CDC5L, HNRNPUL1, CFL1, EFHD2, CACTIN, ZC3H14, FUS, WRN, CASC3, MOV10, RBM15, SLC25A5, DYNC1H1, PPP1CA, ACIN1, DDX5, PLRG1, SF3B6, PLEC, HSPD1, GNAI3, HNRNPA1, LARP7, DHX8, RFC1, CAPZA1, AKAP17A, YWHAG, PNN, SNRNP200, HNRNPC, SLU7, CDC40, IGF2BP1, RPL22, PRPF38A, HNRNPA0, FMR1, DHX16, H1-3, POLR2A, CORO1A, PHRF1, UPF1, CAAP1, RANBP2, SNRNP40, TMOD3, DHX35, CLK2, YWHAZ, YBX1, SRSF9, PABPC4, SRSF7, AKAP8L, KPNB1, ADAR, HNRNPL, CPSF1, GPATCH1, CLK3, CHTOP, RCC2, PHF5A, ZC3H3, PRPF4, PRKDC, EEF2, KHDRBS1, MYL12A, PRPF6, SRSF3, GAPDH, MFAP1, MYL6, SNRNP70, ARGLU1, MAGOH, SF3A1, LUC7L2, MATR3, SNRPA1, EFR3A, SRRT, RBM14, CCT8, CALM3, NUSAP1, CLTC, ZNF638, IK, NONO, HNRNPUL2, U2AF2, LMNA, HSP90AB1, PGAM5, XPC, ACTB, TCP1, HSPA1A, HNRNPA3, ILF2, MYO6, TPM4, PPIA, PAXBP1, SRSF10, GPATCH8, PABPN1, SRRM2, ILF3, XRCC1, SLTM, TRA2B, PPIG, SRC, MPRIP, CWC22, CPSF6, ACTN4, SAP18, SRSF5, RPS25, SQSTM1, RPS18, CCDC9, SF3A3, RPS16, GNB1, SRSF8, LSP1, SON, IMMT, NUCLEOLIN, KEAP1, PCBP1, CAND1, PRPF8, PRPF3, YTHDC1, LARP1, SNRPD2, GNAO1, SRSF4, SART1, SF3A2, LIG3, ELAVL1, U2AF1, WDR76, CAPZB, LCP1, RALY, RBM25, PRPF31, GNAI2, BCLAF1, DDB1, DKC1, TOP1, THRAP3, RPL31, RBM39, DDX17, SF3B1, PRPF40A, PTBP1, SVIL, SF3B3

Column: Table_3.xlsx-2-gene_symbol
Caption: in ATL-2 (Figure 4B, left panel) and Jurkat-HBZ cells (Figure 4B, right panel), respectively (**Supplementary Data 3**)  (1) Total ASE in ATL-2 vs MOLT-4 (2) Exon skipping events in ATL-2 vs MOLT-4 (3) Alternative acceptor site in ATL-2 vs MOLT-4 (4) Alternative donor site in ATL-2 vs MOLT-4 (5) Mutually exclusive exons in ATL-2 vs MOLT-4 (6) Multiple exons skipping in ATL-2 vs MOLT-4 (7) Total ASE in Jurkat-HBZ cells vs Jurkat cells (8) Exon skipping events in Jurkat-HBZ cells vs Jurkat cells (9) Alternative acceptor site in Jurkat-HBZ expressing cells vs Jurkat cells (10) Alternative donor site in Jurkat-HBZ cells vs Jurkat cells (11) Mutually exclusive exons in Jurkat-HBZ expressing cells vs Jurkat cells (12) Multiple exons skipping in Jurkat-HBZ cells vs Jurkat cells (13) GO-DAVID analysis of HBZ-induced ASEs (14) Exon ontology analysis of HBZ-induced ASEs  Click here for additional data file
Genes (725): TIA1, MBTD1, QSOX2, ABHD12, LUC7L, TM2D3, CUZD1, GNB1L, KNTC1, BORA, MZF1, NCOR1, NSG1, GATD1, DTYMK, DONSON, MAD1L1, NF1, DCAF11, ZDHHC4, GLCE, PABIR2, RAD1, ANKRD26, LETM1, CALU, TOGARAM1, ARRB2, USP21, PRORP, KIAA0825, OSBPL9, ALDH16A1, DENND3, IL4R, VRK3, STING1, GPR180, MPZL1, LRIF1, ASNS, APEH, EFHD2, RABGAP1L, AKAP9, PPP1R12A, ULK4, HAGH, LTV1, SCLT1, CCDC88A, POLI, PABPC1L, ALG2, CDC16, NXN, ITIH4, NT5C3B, UBE2Q2, MDM4, TBC1D23, INF2, AGAP3, FOXRED1, GGCX, TPRA1, ST3GAL3, TBC1D19, CTBP1, PAPOLA, PTS, DCLRE1B, SLC35B3, CEP164, BRMS1L, DDX11, NUBPL, TMEM135, DCAF6, AASDH, CEP290, MGA, DGCR6, EFCAB14, PCSK7, SEC24B, MYEF2, ANKS6, PMS2, PPP3CB, ZDHHC3, NOL8, CDC25B, TMEM62, EMSY, FRYL, STX16, DHODH, RETSAT, NUMB, FASTKD3, CEP85L, NTPCR, MPHOSPH9, NONO, SEC31B, URB1, ARL5A, SUCO, CDRT4, XIAP, TNRC6A, RRAGB, EXOC1, PATL1, ZEB1, SNX14, PGS1, ERO1B, AP2B1, PPP3CC, TCF25, RGS10, PEDS1-UBE2V1, SLC25A16, COQ2, MISO1, ULBP1, ZNF778, MON1A, USP53, DGKQ, ZDHHC16, AARS1, TXNDC11, NCOA5, TNIP1, TBC1D25, RAB11FIP3, MTIF3, TP53BP1, SRPK2, DOCK10, CEP135, IFT46, TOR3A, RYK, SAT1, FADS3, MRE11, DRAM2, CROT, BACC1, NCOR2, MAPKBP1, MLX, TPD52L2, SAFB2, DGCR6L, DUSP19, GKAP1, ZNF273, LYPLAL1, RELCH, CSDE1, PIBF1, FECH, ARAP1, PHPT1, GTF3C5, PKM, NMRK1, TMEM129, FASTKD1, ITGAV, PTPMT1, MFN2, SLC35F5, ALKBH6, FNBP4, DENND5A, SLC41A1, TMEM44, ATG5, C6orf136, FIP1L1, DNAJC2, GALE, CHAMP1, ANKRD16, PARP14, MICAL1, RPAIN, SRP9, SINHCAF, SAYSD1, NUP54, RBIS, TCF7L2, SENP5, GK, TMEM260, USP40, GOLGA4, SLC2A6, ZNF23, DDHD1, NAAA, EDEM2, SPAG1, ZFAND5, PHF20L1, SSBP2, SFT2D2, DIAPH1, INTS13, CEP78, PCGF3, GPBP1, TDG, ZNF232, EPSTI1, JARID2, PTBP1, ZNF800, FNIP1, PIK3CB, RCCD1, FAM3A, TARS3, MATCAP1, RESF1, BOD1L1, DNASE1, OMA1, ZFYVE19, BTN3A3, ESCO1, CACNB3, HACL1, TAMM41, CEP44, SECISBP2L, SAXO6, ANKRD13D, VMP1, TCTN3, MTHFD2L, TECPR2, RHOT1, MTFP1, TAF1A, ESYT2, ADPGK, ZNF792, PLEC, SMC5, TWF1, PGAP1, CREB1, BIRC6, USP45, MTMR1, FNTA, RBM6, SCRN1, WDR27, TMX3, GATD3, TRAPPC13, BPTF, GSE1, RNF166, MUSTN1, GABPB2, ORC3, TTC9C, ZMYM1, ACAP3, SLC25A43, HMGN1, PIEZO1, OFD1, PEX1, TOR2A, MYCBP2, SCMH1, FGGY, FANCL, AP3D1, CALCOCO1, CNOT6, ANKMY1, THAP3, PHTF2, HERC3, SLC35F6, RASAL3, FAAP20, PMM2, TRIM35, PTK2B, TRIM16, ERC1, NUFIP1, CCNT1, CHD3, TUT4, G2E3, INTS12, CCNYL1, CPSF6, RFX2, CRELD1, SCYL3, DPY19L3, KIF3A, PLA2G12A, RFWD3, DPP3, H6PD, BAG4, MINDY2, MPHOSPH8, ATAT1, CAMTA2, ADARB1, LRRC41, CAMKK1, CCNJ, CUL7, KATNAL1, PKD2, ANKDD1A, POLQ, ZNF280D, PIGB, NEK1, EIF2AK4, CAPN7, EEF1AKMT2, PRKRA, TBC1D22B, PRPF3, FAM24B, DZANK1, CLASP1, DENND1A, TRIO, SEC31A, ATP9B, ITGAL, GEMIN6, MDC1, UBE2W, CFAP298, PPP4R1, KBTBD8, EMC2, TBC1D4, MALT1, TANGO2, TPCN2, CKB, ASB1, PAFAH1B1, MARF1, GNPDA2, STX2, MED24, NSUN4, DIS3, NOL12, PLOD3, PUM2, CMC1, PI4KB, SHLD2, TUBGCP6, CHD8, MIF4GD, DNAAF2, STIMATE, PRPF39, PCED1A, MSH2, ZDHHC2, FBF1, CCDC57, ABCG1, DENND4B, BAZ1A, RIC1, MYO9B, SBF1, MRM2, TMEM11, PLEKHH1, CENPA, RBPJ, CEP57, DPH3, LRBA, RBBP8, RFFL, PAXBP1, PSTK, TBC1D5, NVL, ECT2, MIDEAS, PRKACB, DPH5, MAPK9, ACACA, NKTR, CRAMP1, KANSL3, RTTN, GDPD5, CRTC1, ANKHD1, SLC38A12, INTS14, SLC3A2, VMA22, BTN2A1, ZGRF1, ZNF146, ELK1, PPARA, DUSP22, PDS5A, CLIP4, SLCO4A1, ZNF17, SDR39U1, CC2D1A, TASP1, COQ5, TMUB2, ZNF324B, ZNF638, ISY1, DDX3X, SPAG9, SACM1L, SLC35A3, ENTPD6, DST, RPRD1A, BIRC3, VPS37A, DTNB, STAT3, MINDY3, ADNP, CRYZL1, R3HDM2, BRF1, NUP153, ANO8, ZMYM5, GLMN, VPS13A, ZFYVE27, ETFDH, SMG6, FMNL3, SPTAN1, HDDC2, SLC25A26, RBMXL1, EHBP1, RASSF1, ZBTB21, IPO7, ZNF678, NCOA2, HNRNPH3, SFXN1, ALCAM, FIGNL1, DOK1, DIAPH2, KYAT3, MIB2, MDM2, PLEKHO2, RAPGEF2, UTP25, PLAGL1, CAMTA1, RPS24, ZNF107, NDE1, PCBP2, TARBP1, FOXRED2, ARFGAP3, PLAG1, NXPE3, STK16, MON2, TMCO6, RNFT1, ABCA7, UBN1, PIGN, PLGRKT, DOP1A, CHCHD7, GIPC1, ZNF248, RIF1, PMS1, ACAD11, PIGL, HELLS, RGS19, TSTD1, MRI1, FANCB, IMMP1L, PEX5, PCYT2, MRPL22, STARD4, TRPT1, DCAF17, RGPD8, CHTF8, SYNE3, ZNF410, CEP43, GABPA, PRIMPOL, ANXA6, SLC9A8, KLHDC4, PIGQ, NANS, ZXDC, DOLPP1, SESTD1, NEK4, MED23, TMEM175, KIAA0586, SPG11, KLHL2, TTLL4, PTP4A2, ZMYND8, TXNL4A, MAZ, BARD1, ZDHHC20, LTA4H, MBD1, TAF15, SCFD1, BAG6, DYRK4, ATXN2, TRIOBP, ABCC1, GINS1, UBP1, FAM53B, PCNX2, TRIM5, AKIP1, DCTN4, IL32, LMLN, PEDS1, ZNF567, RNH1, COPS7A, IKZF1, SLC66A3, APLP2, UPF3A, RREB1, AKAP11, NR2C2AP, ENOSF1, MGME1, SPNS1, PIKFYVE, DBF4B, NEURL4, ING5, CREB3L2, USPL1, PARP12, PHF14, RBM41, SKA3, AP1G1, EML2, BTN3A2, SFXN4, SIL1, SEC14L2, UGGT1, MTRF1L, BCL9L, INTS3, DHRS1, AGO2, SUGP2, AGO4, EEFSEC, RLIG1, NEDD1, RPGRIP1L, NBEAL2, TMEM161A, EIF4A2, FAM120B, NPHP3, MINK1, DNAJB4, MTMR10, IL3RA, GUF1, MIMS1, PLEKHM2, ACOT9, IQCE, CENATAC, POMT2, DMAC2, DSN1, LETMD1, MAPK6, SSH1, TSLIG1, KIF13A, SIRT2, RUSC1, UBA6, RBM5, EEF1AKMT1, MYO5A, AHDC1, FSD1L, RFESD, MAPT, TNIK, LEF1, PHF21B, SORBS3, SIN3B, UHRF2, NAB1, GOLM2, KAT6A, MIOS, CCNDBP1, GIGYF2, TANC1, GSTZ1, STAT6, LGALS8, BRD1, AGA, DLG1, CCHCR1, TAF1B, ST7, PRMT1, KMT2E, ASXL1, HNRNPLL, ZNF106, CEP104, ADGRL1, RSU1, SS18L1, CLYBL, ACAD10, DMXL2, FBXL3, PTRH2, KDM6A, IKBKB, TAS2R14, FDPS, XPO1, APP, NECAP1, ATXN2L, GANC, PAIP1, NCK2, USP33, PPIP5K2, PATZ1, NBPF10, EFHC1, SUSD6, METTL23, SEMA4D, HAUS2, RBMX, MEGF8, SEC22C, UBXN11, NOTCH1, KLHL7, CFAP68, CPLANE1, CTC1, FERMT2, ZNF384, ZNF207, WNK1, DENND4C, EFCAB11, XRCC3, CNPY3, CDCA3
